Paper: PMC2745680
Gene lists read by software from the paper's tables and supplementary files (Rummagene). Names were converted to human gene symbols, whatever the organism studied; row order is not kept.

Column: 1471-2105-10-S9-S1.nxml--Gene_symbol
Caption: on Gene Expression Omnibus with accession number GSE9106 [39], which involves 36 cases and **2**  The signature of 34 genes for diagnosing TAAABCG4ARNT2BCORC17ORF63CABP2CSTF2DEFB105ADNTTIP1FAF2FGGIGF2BP1IWS1KRTAP17-1KRTAP23-1MAL2MMP11RBM16TM4SF1ZBTB4ZBTB9ZNF394[224346][101505][235845][699092][684137][104523][109173][152832][230015][140170][234336][143814][150467]
Genes (20): FAF2, ZBTB9, CSTF2, IGF2BP1, CABP2, SCAF8, KRTAP23-1, MAL2, ABCG4, DNTTIP1, KRTAP17-1, TM4SF1, ARNT2, DEFB105A, FGG, BCOR, ZBTB4, MMP11, IWS1, ZNF394
